Source: Rummagene, which extracts columns of genes from supplementary tables. Genes are given as human symbols even where the study used another organism, and not in the table's order.

Genes (5): ANGPT1, GAPDH, VEGFA, FGF2, PDGFRB
Column: v1.xml-Table_3-Gene

Paper: PMC13689662
